Paper: PMC2185515
Source: Rummagene, which extracts columns of genes from supplementary tables. Genes are given as human symbols even where the study used another organism, and not in the table's order.

Column: mv-v13-1953.nxml--Target_gene
Caption: (10 pmol/l), and 4.5 μl of diethyl pyrocarbonate-treated water. The primers are listed in **Table 1**  Primers for real-time polymerase chain reactionTLR1TLR2TLR3TLR4TLR5TLR6TLR7TLR8TLR9TLR10GAPDH
Genes (11): TLR7, TLR9, TLR4, TLR2, TLR8, TLR1, TLR6, TLR10, TLR3, GAPDH, TLR5
